Paper: PMC9936976
Gene lists read by software from the paper's tables and supplementary files (Rummagene). Names were converted to human gene symbols, whatever the organism studied; row order is not kept.

Column: fmicb-13-1076672.nxml--Farm
Caption: industrial rennet, an endogenous ferment and salt. Information about the producers is presented in **Table 1**  Metadata for the 16 Canastra cheese’s producers where the samples were collectedF1F2F3F4F5F6F7F8F9F10F11F12F13F14F15F16
Genes (10): ATP5PF, F10, F11, F12, F2, F3, F5, F7, F8, F9
